Gene lists read by software from the paper's tables and supplementary files (Rummagene). Names were converted to human gene symbols, whatever the organism studied; row order is not kept.

Genes (16): ARCN1, EPHX2, FANCF, FBN2, GLRB, NIPSNAP1, RAB11FIP2, RBBP8, STOX2, TMCO1, TNFRSF10B, TRMT2A, USP49, ZBTB44, ZNF445, ZNF669
Column: 13293_2024_588_MOESM3_ESM.xlsx-male_blood-Unnamed_135

Genes (16): AGPS, ANKRD52, BTG3, HMGCLL1, INPP5F, JAK1, LIMD1, MAFK, NDUFS2, OSTM1, P4HB, REV3L, SFT2D2, ZNF257, ZNF514, ZNFX1
Column: 13293_2024_588_MOESM3_ESM.xlsx-male_blood-Unnamed_136

Genes (16): CC2D2A, ECHDC1, EGR2, GNL3L, GRHL1, LRRC58, PDCD4, PDE4DIP, RIT1, SLC35D4, SLC4A4, TNFSF13, TSC22D1, USP10, ZBTB34, ZKSCAN1
Column: 13293_2024_588_MOESM3_ESM.xlsx-male_blood-Unnamed_137

Genes (16): BRPF1, CBX7, DEDD, DGKE, ERN1, FOS, OCLN, PARP16, RAP2C, RPS25, SGCA, TMEM106B, TNPO2, VGLL4, ZEB1, ZNF362
Column: 13293_2024_588_MOESM3_ESM.xlsx-male_blood-Unnamed_138

Genes (16): ASPA, BCL2L11, CCND1, COL19A1, CXCL10, ENPP5, GOLGA2, GPR26, LY6K, NOP16, PHACTR2, RHOC, S100A11, SOX4, TAOK2, TCEAL8
Column: 13293_2024_588_MOESM3_ESM.xlsx-male_blood-Unnamed_139

Genes (16): AGO1, CD44, CDKN1B, CRKL, CSTB, ELOVL6, EPDR1, HSBP1, NCKIPSD, NPEPPS, NR1D2, PIWIL3, SKIL, SLC41A1, SNAP25, TTC4
Column: 13293_2024_588_MOESM3_ESM.xlsx-male_blood-Unnamed_140

Genes (16): BTG2, CHAC1, DDIT4, ETF1, F8, HIPK3, IBA57, IL17RD, KIF1A, MCTS1, MPDU1, PAK4, PAX8, SIRT7, SLC5A12, SLC5A3
Column: 13293_2024_588_MOESM3_ESM.xlsx-male_blood-Unnamed_141

Genes (16): AFMID, BMPR2, CEBPB, CFL2, COX15, DDX17, FABP2, HMGCLL1, INPPL1, KCNK6, MFSD6, N4BP1, SMARCD2, TNIP2, ZBTB44, ZNF616
Column: 13293_2024_588_MOESM3_ESM.xlsx-male_blood-Unnamed_142

Genes (16): AKAP17A, ARL6IP5, CBL, CDC25A, IGF2BP1, MCRS1, MPZL3, MRPL50, MTM1, NR4A2, PEX2, PIM1, PUM1, RETSAT, SOX11, TMEM43
Column: 13293_2024_588_MOESM3_ESM.xlsx-male_blood-Unnamed_143

Genes (16): ARID3B, ATP13A3, BLTP2, CYP4F3, GTF2H5, HINT1, MYC, NACC1, NEK4, PIAS3, POU1F1, SLC35F6, SPTLC1, TLN1, TOR4A, ZNF260
Column: 13293_2024_588_MOESM3_ESM.xlsx-male_blood-Unnamed_144

Genes (16): CEP97, COX6A1, HLA-B, IGF2BP1, IVNS1ABP, MLEC, NFE2L1, PHF19, PIN1, POU3F4, SEMA4C, SIRAL2, SUGP2, TGFBR1, TOMM5, VAMP7
Column: 13293_2024_588_MOESM3_ESM.xlsx-male_blood-Unnamed_145

Genes (16): ACP1, ACVR1B, AKT2, ANKRD52, ARF1, BBS10, FKBP14, KLK2, LYPLA2, MAML1, PGLS, PTK6, SCN5A, SYT4, TRIM10, UBR7
Column: 13293_2024_588_MOESM3_ESM.xlsx-male_blood-Unnamed_146

Genes (16): ALG9, ANKRD28, ASXL2, COL4A1, DARS2, ERF, ETNK2, FBXO48, GRK6, NRL, SEC16A, SEC62, SETD2, STAR, TMEM72, TMT1A
Column: 13293_2024_588_MOESM3_ESM.xlsx-male_blood-Unnamed_147

Genes (16): CCR5, CLDN16, CRIPT, DGCR2, MCM10, MIEF1, MINK1, NTRK3, OGFOD1, PIP4K2C, TIA1, TMPO, VHLL, YOD1, YWHAZ, ZNF451
Column: 13293_2024_588_MOESM3_ESM.xlsx-male_blood-Unnamed_148

Genes (16): CEBPA, CELF1, CHST12, CORO2B, FCMR, FERMT1, FGFR3, GOSR1, IFNA2, MYO1F, PDCD6, SLC38A1, SNX24, TSN, UBE2I, ZNF544
Column: 13293_2024_588_MOESM3_ESM.xlsx-male_blood-Unnamed_149

Genes (16): ALDH1A1, DAD1, FAM107B, FBXO47, G2E3, KCTD21, MAP3K12, NAGK, NOTCH2, TADA2A, TMEM109, TMOD3, TOB1, UBE3A, ZNF117, ZNF516
Column: 13293_2024_588_MOESM3_ESM.xlsx-male_blood-Unnamed_150

Genes (16): AK2, ALMS1, AP3S2, C4BPA, CDK2, CRAMP1, IRAK1BP1, PPM1B, PPP3CA, RAB34, RIC8A, SENP1, TAF6L, TRIM66, UGGT2, UNC45A
Column: 13293_2024_588_MOESM3_ESM.xlsx-male_blood-Unnamed_151

Genes (16): BCL2L2, CSF3R, CUL5, CYFIP2, DHX33, EIF2A, GOSR2, POLR3K, PSAT1, RUSF1, SELENOI, SIGMAR1, TLN1, USP46, WDR12, WNK1
Column: 13293_2024_588_MOESM3_ESM.xlsx-male_blood-Unnamed_152

Genes (16): APH1A, ASS1, ATXN7L3, CDC42BPG, CTCF, CYP11A1, DDX19B, FAAP24, GON4L, LLPH, LRIF1, LRRC41, NME4, PLK1, PTCD2, YBX3
Column: 13293_2024_588_MOESM3_ESM.xlsx-male_blood-Unnamed_153

Genes (15): CCND2, CELF1, DIO2, GATA6, GOLM1, LZIC, METTL2B, NEK9, SCNN1A, SEMA4D, SMG5, STOX2, STX16, ZNF394, ZNF446
Column: 13293_2024_588_MOESM3_ESM.xlsx-male_blood-Unnamed_154

Genes (16): ACVR2B, AGTRAP, ANKRD52, BECN1, CCT2, CDIN1, DDI2, EFEMP1, HTR2B, MAP3K21, MRI1, NFE2L1, PACS1, PCDHA6, RDX, UBR7
Column: 13293_2024_588_MOESM3_ESM.xlsx-male_blood-Unnamed_155

Genes (16): ADARB1, CWF19L1, DGAT1, IAH1, ITPRIPL2, IVNS1ABP, KIF21A, MMP1, MTUS1, NQO1, PCLAF, POFUT3, SAR1A, STK4, STMN1, TNFRSF13C
Column: 13293_2024_588_MOESM3_ESM.xlsx-male_blood-Unnamed_156

Genes (15): A2ML1, AKR1B10, ARHGDIA, EMC7, ERF, GPSM2, INSYN1, NFAT5, PPAN-P2RY11, PTGIS, SLC67A2, SNX3, SOD2, VSIG10, ZSWIM6
Column: 13293_2024_588_MOESM3_ESM.xlsx-male_blood-Unnamed_157

Genes (15): AGTRAP, ASAH1, ATP2B1, KDM5B, MED11, RBAK, RHOT1, RO60, SLC25A46, TBC1D21, TNFRSF11A, TNFRSF1B, ZFP91, ZKSCAN4, ZNF284
Column: 13293_2024_588_MOESM3_ESM.xlsx-male_blood-Unnamed_158

Genes (16): AHCYL1, ARHGEF7, BCL9, DNAJC28, HAUS8, NDRG2, PCTP, POMT1, RGS10, RTKN, SGPL1, SORCS2, VN1R1, YAE1, YWHAZ, ZNF791
Column: 13293_2024_588_MOESM3_ESM.xlsx-male_blood-Unnamed_159

Genes (16): ATP11A, CACNA2D2, CALM3, CRACD, CRCP, CYP20A1, DDIT4, DYNAP, FAM222B, FUBP3, GAB1, HRH4, NYAP2, SPIC, SRGAP1, ZNF460
Column: 13293_2024_588_MOESM3_ESM.xlsx-male_blood-Unnamed_160

Genes (16): AACS, ATL2, CCSAP, DICER1, MEAK7, NEMF, NUFIP2, PAPOLA, PBOV1, RCC1, RHOB, SHROOM4, SUMO1, TATDN3, TRAPPC6B, ZNF846
Column: 13293_2024_588_MOESM3_ESM.xlsx-male_blood-Unnamed_161

Genes (16): ABHD17C, ATF6B, BCL2L2, ESYT2, IPPK, LRATD2, PARP2, PLPP4, SCAF11, SOX7, SPIN1, TNRC6A, TPRA1, TRIB1, TSPAN17, UNK
Column: 13293_2024_588_MOESM3_ESM.xlsx-male_blood-Unnamed_162

Genes (15): ABRACL, CAMSAP3, CBFB, DDX21, DDX3X, FANCM, HNRNPA0, MRPL36, NECTIN1, NFATC2IP, PTGS2, PTPDC1, TCEAL3, WNK3, ZNF331
Column: 13293_2024_588_MOESM3_ESM.xlsx-male_blood-Unnamed_163

Genes (16): DSC3, E2F5, FSTL1, HRH4, LMTK3, MET, MPRIP, RNF115, SLC33A1, SLC7A11, SLITRK4, SPPL2A, STRN3, ZBTB10, ZFAND3, ZNF182
Column: 13293_2024_588_MOESM3_ESM.xlsx-male_blood-Unnamed_164

Genes (15): AKAP11, BCL7A, CDC25B, CELSR2, CLSTN2, OTUB2, PCDH11Y, PLEKHM3, RIMS4, TSC22D3, VAPA, WNK1, ZNF154, ZNF525, ZNF667
Column: 13293_2024_588_MOESM3_ESM.xlsx-male_blood-Unnamed_165

Genes (16): ABCG8, ANKRD12, BCAS3, CCN2, CCT5, CLASP2, CNN3, CREBRF, EEF2, GGCT, ISX, QKI, RRAGC, SPARC, TTYH3, XTBD1
Column: 13293_2024_588_MOESM3_ESM.xlsx-male_blood-Unnamed_166

Genes (15): AKAP12, ANAPC1, ANK2, CEP120, CST9, EGR1, ELK3, ENTPD4, HERPUD2, HNRNPF, MTMR14, PDCL3, STK38L, ZNF431, ZNF554
Column: 13293_2024_588_MOESM3_ESM.xlsx-male_blood-Unnamed_167

Genes (15): CENPL, CFLAR, CHAC2, CYLD, EIF4G1, FBXL19, LIN28A, MEAF6, MYCBP2, NOM1, RASEF, SATB2, STX12, UBE3C, ZNF426
Column: 13293_2024_588_MOESM3_ESM.xlsx-male_blood-Unnamed_168

Genes (16): ALG9, CDC50B, CNBP, EIF1AX, ETS2, FMR1, LDLR, MBOAT2, NIPA2, NMNAT1, RAPGEF2, RC3H2, SMG5, THBS1, TNRC6B, ZFAND1
Column: 13293_2024_588_MOESM3_ESM.xlsx-male_blood-Unnamed_169

Genes (16): ACSL4, AGO1, AP1B1, CLIC4, CMBL, EIF4A1, ERMP1, IRAK1BP1, KDM6B, MAML1, MPPE1, NANOG, PSMG4, RBM47, TMEM177, UBXN2A
Column: 13293_2024_588_MOESM3_ESM.xlsx-male_blood-Unnamed_170

Genes (16): AREL1, ARHGDIA, ARL6IP1, CERS4, CSRNP3, CTCF, FBXL18, GABBR1, KLHL20, LIN7C, NAP1L1, NFKBID, PLAC8, RNASEH1, SH3BP2, ZNF766
Column: 13293_2024_588_MOESM3_ESM.xlsx-male_blood-Unnamed_171

Genes (16): A2ML1, ARCN1, BCL9, ELMO2, FAM53C, GAS1, HELZ, LCLAT1, NDEL1, NUP210, PDGFD, PLCB4, PPP1R3B, SULF1, TECRL, ZBTB37
Column: 13293_2024_588_MOESM3_ESM.xlsx-male_blood-Unnamed_172

Genes (16): BCL2L12, CPEB4, DAD1, DENND5B, EPB41L3, GLUL, GXYLT1, PRKAA1, RBM12, RPRD2, TTC39C, VCAN, ZFP36L1, ZIK1, ZMYM1, ZNF264
Column: 13293_2024_588_MOESM3_ESM.xlsx-male_blood-Unnamed_173

Genes (16): BBS5, CALM3, GOLGB1, GUCD1, HEY1, LMNB1, MAGEA4, MAP1LC3B, NOL10, PROX2, RAD23B, SLC25A13, TNRC6A, VWA5A, ZBTB20, ZNF844
Column: 13293_2024_588_MOESM3_ESM.xlsx-male_blood-Unnamed_174

Genes (16): APOBEC3D, CALR, CBX6, DSN1, GDF11, HNRNPD, HYCC2, MAGI3, MYH9, PAGE5, RBM20, RDX, RREB1, SESN2, SPRTN, TP53INP2
Column: 13293_2024_588_MOESM3_ESM.xlsx-male_blood-Unnamed_175

Genes (16): ABAT, CD47, CDCA7, HNRNPR, HNRNPU, KLC2, MIXL1, RGPD4, SBNO1, SRRM2, STYX, USH1G, YIPF4, ZFP91, ZNF556, ZNF793
Column: 13293_2024_588_MOESM3_ESM.xlsx-male_blood-Unnamed_176

Genes (16): ACTC1, CDR2, CELSR2, DCAF7, FBXL20, HSPA5, KREMEN1, KRT74, NUP62, PTRHD1, RGMB, SEC11A, SLC35F5, SMIM13, TLR1, TMEM101
Column: 13293_2024_588_MOESM3_ESM.xlsx-male_blood-Unnamed_177

Genes (16): ACTA2, ADARB1, ANAPC10, BACH2, CFL1, LIAT1, LRIG1, PARD6B, PNPLA3, R3HCC1, RNF135, SPATA21, TNC, TRIM59, UTP15, YY1
Column: 13293_2024_588_MOESM3_ESM.xlsx-male_blood-Unnamed_178

Genes (16): ADCY7, AKIRIN1, AP1S1, FOXP1, GARIN1A, GLCE, HYOU1, KAZN, LMAN2L, LMNB2, LSS, MAFK, MYC, SLC30A1, SLC67A2, ZNF784
Column: 13293_2024_588_MOESM3_ESM.xlsx-male_blood-Unnamed_179

Genes (16): ANKRD17, BRCC3, CDT1, CEP19, CGNL1, CNST, COL1A1, DAG1, DAP3, MBD1, PARP1, PSMD3, SKIDA1, TBL3, TRIB1, ZNF324B
Column: 13293_2024_588_MOESM3_ESM.xlsx-male_blood-Unnamed_180

Genes (16): AMFR, AP1G1, B3GNT2, CAPN5, CCDC171, CDCA7L, DBN1, DDX39B, DNAL1, ENTPD4, MTDH, NDN, PPP1R14B, RBM17, S100A13, ZNF805
Column: 13293_2024_588_MOESM3_ESM.xlsx-male_blood-Unnamed_181

Genes (16): ARHGAP12, CRISP1, CYB5R3, DTD1, F2RL2, FRMD8, NDUFS8, NFATC2IP, SAMD12, SBK1, SDK2, SLC16A7, SLC30A7, STAG2, TIMM13, ZNF101
Column: 13293_2024_588_MOESM3_ESM.xlsx-male_blood-Unnamed_182

Genes (16): AFP, CD59, DMPK, ETV3, GOLM2, KREMEN1, MAP3K2, MYOCD, NF1, PEX2, RAB3IP, S1PR2, STAU2, WNK1, WTAP, ZNF486
Column: 13293_2024_588_MOESM3_ESM.xlsx-male_blood-Unnamed_183

Genes (16): ALDH3A1, BRMS1L, CBX3, DYNC1H1, ELAVL1, FNBP1L, LUZP2, MAN1A2, MED17, NFATC3, OSBPL9, RELA, SAE1, SERPINC1, SLC39A1, TIRAP
Column: 13293_2024_588_MOESM3_ESM.xlsx-male_blood-Unnamed_184

Genes (16): AMPD3, ARPC4, DYNC1I1, INSIG2, MCM8, NPTX1, NXPE2, SEC61A1, SH2B1, SP7, TCERG1, TMEM98, TNIK, TNK2, UQCRFS1, ZMYND19
Column: 13293_2024_588_MOESM3_ESM.xlsx-male_blood-Unnamed_185

Genes (16): ACVR2B, ANAPC16, ANPEP, C3orf70, CCDC43, DCTN5, DSP, EPS15, HNRNPA0, LAMC3, NKX6-3, NRBP1, PAFAH1B1, PCGF5, SMOC1, ZC3H4
Column: 13293_2024_588_MOESM3_ESM.xlsx-male_blood-Unnamed_186

Genes (16): BIRC3, CCM2, CNDP1, DNAJC28, DUSP8, E2F7, GPN3, GPR75, JUN, KCNN1, PARP1, PDE3A, PLXNB3, SMARCAD1, TOMM34, UNC5D
Column: 13293_2024_588_MOESM3_ESM.xlsx-male_blood-Unnamed_187

Genes (16): ANXA2, APLP2, C11orf65, CCNI, CCRL2, DCAF4L1, DNAJC27, EEF2, IQGAP1, PCBP2, PKM, PRPF38A, PSMF1, SLC35G1, TMEM14C, WDR36
Column: 13293_2024_588_MOESM3_ESM.xlsx-male_blood-Unnamed_188

Genes (16): BIRC5, EIF2S3, GMPR, METAP2, MRI1, PAN3, PLCG1, PTCH2, RRP36, STS, TAF6L, TNFRSF12A, TOR1AIP2, UBXN2A, ZBTB43, ZNF99
Column: 13293_2024_588_MOESM3_ESM.xlsx-male_blood-Unnamed_189

Genes (16): AQP11, ATXN7L3B, AUP1, BPNT2, DICER1, EIF4A1, LONRF2, PNMT, RAB40AL, RALY, RER1, SBNO1, SERINC5, ZFHX3, ZNF286A, ZNF551
Column: 13293_2024_588_MOESM3_ESM.xlsx-male_blood-Unnamed_190

Genes (16): AFG2A, ANKRD50, APP, ARIH1, ATOH1, BARD1, CISD3, DDX42, EIF4G1, POU2F1, PRND, SERPINB8, SETD5, STPG1, ZNF619, ZNF660
Column: 13293_2024_588_MOESM3_ESM.xlsx-male_blood-Unnamed_191

Genes (16): ATP6V1C1, BUB1, CAPRIN1, CDK16, DPP9, EMD, FAM229B, HIF1AN, IKZF3, POU4F1, RNF115, SEC14L3, SEMA7A, STK38, TPRG1, WDR41
Column: 13293_2024_588_MOESM3_ESM.xlsx-male_blood-Unnamed_192

Genes (15): ANKRD33B, AUH, CALR, CMAS, EP300, HID1, KLHL9, PATZ1, RAN, SORBS1, TGFB1, WAPL, ZFP62, ZNF652, ZNF678
Column: 13293_2024_588_MOESM3_ESM.xlsx-male_blood-Unnamed_193

Genes (16): AAK1, ARFGEF3, BLM, CALU, CDC42SE2, EIF5A2, FDXR, FNDC3A, LSM11, MMP3, NUP43, RABL6, RORB, SLC24A2, TMEM132C, ZNF776
Column: 13293_2024_588_MOESM3_ESM.xlsx-male_blood-Unnamed_194

Genes (16): AAR2, BMP2, CAPZB, FFAR4, FLII, GANC, IMP4, LIN28B, MARK2, PIKFYVE, RPL28, SPEN, TIGAR, TTC7A, YAP1, ZNF445
Column: 13293_2024_588_MOESM3_ESM.xlsx-male_blood-Unnamed_195

Genes (16): AP1S1, ATR, ATXN7, BNIP2, EDRF1, FBXO21, FLNA, GOLGA8B, PPARG, SAMD5, SEC14L1, SYAP1, TIMM29, USP31, YTHDF1, ZFYVE21
Column: 13293_2024_588_MOESM3_ESM.xlsx-male_blood-Unnamed_196

Genes (16): AOPEP, CHIC1, CLEC5A, CLTC, DDC, FBXL20, FNBP1, FOLR1, GGNBP2, GTF3C6, KLF9, KLHDC8A, RCAN2, SMARCD2, TNRC6A, USP37
Column: 13293_2024_588_MOESM3_ESM.xlsx-male_blood-Unnamed_197

Genes (16): AFAP1, CDK19, DIAPH1, ELK4, ENO1, FUS, INKA2, LDLRAD4, LNPK, PRDM2, RAB1B, RDH13, SLC24A2, SMU1, SNRPD1, STRN4
Column: 13293_2024_588_MOESM3_ESM.xlsx-male_blood-Unnamed_198

Genes (15): ABCF3, ARL6IP1, CA2, DMPK, GALNT2, GOLPH3, LACTB, NUDT16L1, PEG10, PLAU, SPTSSB, TFAM, TLNRD1, TMBIM6, ZNF772
Column: 13293_2024_588_MOESM3_ESM.xlsx-male_blood-Unnamed_199

Genes (15): CACNA2D1, DAZAP1, DUS1L, GCNT1, GSS, MED17, MTA1, OTUD3, RAB3IP, RNF157, SERPINB7, TSC22D3, UBE2B, YIPF6, ZNF487
Column: 13293_2024_588_MOESM3_ESM.xlsx-male_blood-Unnamed_200

Genes (15): CCNT1, CNOT6, DCLK1, DNAJC28, DUSP7, ENTPD4, LARP1, MKNK2, NLGN2, PFKM, PPIG, RAB3C, XYLT2, ZNF207, ZNF765
Column: 13293_2024_588_MOESM3_ESM.xlsx-male_blood-Unnamed_201

Genes (15): ANGPT2, CD34, CSDE1, GPR183, GSR, KIAA1614, LEAP2, MXD4, NFATC2IP, OPRL1, PUM2, SLC26A6, SPTLC2, VAPB, ZMAT3
Column: 13293_2024_588_MOESM3_ESM.xlsx-male_blood-Unnamed_202

Genes (15): ADNP, ARHGAP29, C1orf35, CD81, EIF1AX, GIGYF1, HDAC11, HNRNPD, PAM, PRKDC, RBM14, SPIC, SYPL2, TAF13, TAF15
Column: 13293_2024_588_MOESM3_ESM.xlsx-male_blood-Unnamed_203

Genes (15): ABL2, ARF3, CCDC85C, CDC6, CDIP1, EIF3B, EIF4EBP2, GABARAPL1, HNRNPU, HSPA8, NUCKS1, RPL35A, SLC12A6, WNT10A, ZNF573
Column: 13293_2024_588_MOESM3_ESM.xlsx-male_blood-Unnamed_204

Genes (15): ACADSB, CCDC8, CDH12, DSTYK, EIF4G1, GTF2IRD1, HOXA9, IP6K1, IRGQ, KIF3A, NDUFS2, NEIL1, PTPN12, SSTR1, STX16
Column: 13293_2024_588_MOESM3_ESM.xlsx-male_blood-Unnamed_205

Genes (15): ACTN1, CHGB, DLG5, DNAJA1, DSPP, EPAS1, GMCL1, KCNA2, PHC3, RNF19B, SIN3A, SLC25A45, SMIM17, TRAF7, ZDHHC9
Column: 13293_2024_588_MOESM3_ESM.xlsx-male_blood-Unnamed_206

Genes (15): ADAM10, AP1S3, BPTF, CARD6, CCND1, CHRNA5, DNAJB1, FJX1, IMMP2L, LBX2, PTPN2, SLC25A28, TIPARP, TMEM231, TRIP13
Column: 13293_2024_588_MOESM3_ESM.xlsx-male_blood-Unnamed_207

Genes (15): ADARB1, CD40, CENPP, CLCN5, FHL2, GALM, HNRNPC, KCNE4, MAP3K13, RAB34, SIGLEC9, SUFU, TAOK2, TNC, TOR1AIP1
Column: 13293_2024_588_MOESM3_ESM.xlsx-male_blood-Unnamed_208

Genes (15): BTG2, COL4A5, FOXF2, IFNB1, ITGB1, MASP1, MTMR2, OCIAD2, OSCAR, PARP1, PPT2, STK40, SZRD1, TNFAIP8, TRIM66
Column: 13293_2024_588_MOESM3_ESM.xlsx-male_blood-Unnamed_209

Genes (15): APLP2, COL5A2, CPEB1, DHX9, FBN1, FUS, GNL3, GTPBP3, KRT19, NCOA7, NPM1, NUDT1, PPWD1, SACK1F, UBE3C
Column: 13293_2024_588_MOESM3_ESM.xlsx-male_blood-Unnamed_210

Genes (15): AFF4, COL11A1, DST, DUSP4, GBP2, LGALS3BP, PLEKHG5, PPIL4, PPP1R15B, RIMS4, RPA1, SERBP1, SLC22A23, TBKBP1, ZNF629
Column: 13293_2024_588_MOESM3_ESM.xlsx-male_blood-Unnamed_211

Genes (15): B4GALT1, BSG, CAD, CPA3, FTO, GJD3, GPI, LLGL1, MAT2B, RLIM, SSH2, TNR, TOR2A, WFDC6, ZFYVE16
Column: 13293_2024_588_MOESM3_ESM.xlsx-male_blood-Unnamed_212

Genes (15): ANKRD11, APEX2, BBS5, BRAF, BRIX1, CALR, CRABP2, DLC1, GRB10, HSF5, KCNJ3, LNPEP, SAMD8, SLFN11, UBE3B
Column: 13293_2024_588_MOESM3_ESM.xlsx-male_blood-Unnamed_213

Genes (15): ACER3, ANKRD52, CAV2, CCT2, CLCN7, CSK, LRP3, LSAMP, MEI1, NR3C1, PHLDB2, PRF1, RBM15B, SLC16A5, SPTY2D1
Column: 13293_2024_588_MOESM3_ESM.xlsx-male_blood-Unnamed_214

Genes (15): ANKRD33B, CD46, CELF2, CSPG4, DCTN4, ENTPD6, FOXJ2, GUK1, HNRNPA1L2, PRC1, PSG7, TDRKH, TMEM86A, ZFYVE9, ZNF700
Column: 13293_2024_588_MOESM3_ESM.xlsx-male_blood-Unnamed_215

Genes (15): CD244, COL5A1, CTBP1, GNB5, HTT, KMT2A, MBD6, MIPOL1, PADI1, PNN, RAP2B, RFPL3, SLC24A4, SLCO1B3, ZDHHC2
Column: 13293_2024_588_MOESM3_ESM.xlsx-male_blood-Unnamed_216

Genes (15): APOL6, COL6A1, CTH, ENTREP3, HLA-DRB5, HNRNPM, IRAG1, NT5C3A, PAPLN, PDZD8, PNMA3, RPA1, SGPL1, SH3D19, ZNF177
Column: 13293_2024_588_MOESM3_ESM.xlsx-male_blood-Unnamed_217

Genes (15): APP, COMT, CTNNB1, DCUN1D3, EIF1AD, FAM117B, GPRASP1, HNRNPA2B1, KLF3, NPTX1, SORL1, SRPX2, STAG2, THAP6, ZNF93
Column: 13293_2024_588_MOESM3_ESM.xlsx-male_blood-Unnamed_218

Genes (15): AQR, CCND2, CSTF1, CUX1, HNRNPH1, KIAA1958, LSM4, MRPL36, OR7D2, PEG3, RPL22L1, SIRPA, UBR5, YWHAB, ZNF275
Column: 13293_2024_588_MOESM3_ESM.xlsx-male_blood-Unnamed_219

Genes (15): ANAPC7, ARL6IP6, B4GALNT4, DAP, DLST, EIF4A1, HNRNPA0, HNRNPU, PFN1, PLEKHM1, RC3H2, SMARCA5, SPPL2A, TGFB1, ZDHHC15
Column: 13293_2024_588_MOESM3_ESM.xlsx-male_blood-Unnamed_220

Genes (15): BLZF1, CXCR4, DBT, EIF4G1, GOLGA1, HECA, IFNLR1, NPC1L1, PAQR3, PIM2, RPF2, SERPINA1, THSD7A, TNC, ZNF699
Column: 13293_2024_588_MOESM3_ESM.xlsx-male_blood-Unnamed_221

Genes (14): ANKS6, CAB39, DPM2, DTL, ECI1, EPB41L1, IDE, PLAUR, PPP2CA, RASSF6, RGS4, RPP14, RPS15A, WSB1
Column: 13293_2024_588_MOESM3_ESM.xlsx-male_blood-Unnamed_222

Genes (15): AGO4, AQP12B, CAMK1D, CMPK1, DCK, DGKB, EFNB1, EXT1, IFNAR1, PLXNA1, SEC63, SEM1, UBE2G2, WDR13, ZBTB9
Column: 13293_2024_588_MOESM3_ESM.xlsx-male_blood-Unnamed_223

Genes (15): ATP2B1, ATP5MC3, BAHD1, BPTF, CNRIP1, DDI2, DHODH, FASN, IGF1R, PMP2, RAB4A, RASSF3, RHNO1, TMEM201, ZNF770
Column: 13293_2024_588_MOESM3_ESM.xlsx-male_blood-Unnamed_224

Genes (15): BSDC1, CEP170B, CHAMP1, COX6B1, CYB5R3, DOCK3, FDFT1, FGF14, IGHMBP2, NARS1, POU2F1, RBM18, SPEN, YWHAZ, ZNF584
Column: 13293_2024_588_MOESM3_ESM.xlsx-male_blood-Unnamed_225

Genes (15): AGO1, BROX, DLD, EEIG1, FN1, INPP5B, MYORG, PABPN1, PDE12, PPP1R10, SLC22A9, THRAP3, XKR8, XPO7, ZNF276
Column: 13293_2024_588_MOESM3_ESM.xlsx-male_blood-Unnamed_226

Genes (14): DDIT4, DMPK, FIGN, GFPT1, IRF2, MGAT1, MROH1, PANK1, PCSK7, PPP2R5E, PRKAA1, TMEM154, TNRC6B, ZNF383
Column: 13293_2024_588_MOESM3_ESM.xlsx-male_blood-Unnamed_227

Genes (15): CLOCK, DYNC1LI2, EID2B, GRSF1, HMX3, ITGA2, KIF22, LYPLA1, MTR, PABPC4L, PLEKHM2, PTPRF, SLIT2, TMEM33, TPCN2
Column: 13293_2024_588_MOESM3_ESM.xlsx-male_blood-Unnamed_228

Genes (15): ANGPT2, BLMH, CD300LD, CTDNEP1, DSC1, GRM2, IER2, KCNC4, KCTD20, MCL1, MSH6, PYCR1, RALBP1, VPS13D, ZNF100
Column: 13293_2024_588_MOESM3_ESM.xlsx-male_blood-Unnamed_229

Genes (15): BACE2, CCDC80, CDK6, DUSP7, HDGF, KIF5A, MTO1, RAB5B, SETD5, SIM2, STUM, TARDBP, TNRC6A, UBN2, ZNF121
Column: 13293_2024_588_MOESM3_ESM.xlsx-male_blood-Unnamed_230

Genes (15): ADGRL1, AKT1, ALDH6A1, BRD4, CANX, CYP2C19, FBXO10, GK5, HNRNPA1, KPNA1, KRAS, MEGF8, RBM4, RBM41, SLC7A7
Column: 13293_2024_588_MOESM3_ESM.xlsx-male_blood-Unnamed_231

Genes (15): HNRNPU, LAMP1, MEGF9, MIGA1, MNT, MON1B, MUC19, PGM2L1, PJA1, PLAG1, PPP6R3, PSMD14, RPL10, SRRM2, TUFT1
Column: 13293_2024_588_MOESM3_ESM.xlsx-male_blood-Unnamed_232

Genes (15): ADAR, C11orf58, CHD2, DDX52, EGR1, EIF1B, FADS1, HOXA9, JADE1, MORC2, RFK, RPL15, TMEM129, TTC9C, ZNF281
Column: 13293_2024_588_MOESM3_ESM.xlsx-male_blood-Unnamed_233

Genes (15): ANKIB1, EGR3, GATC, ILF3, MAP1B, MRPS21, PEX26, RBFOX2, SHMT2, SOCS7, STRBP, TIMM44, ZFP91, ZNF682, ZZEF1
Column: 13293_2024_588_MOESM3_ESM.xlsx-male_blood-Unnamed_234

Genes (15): ARFGEF2, CELSR2, CRAMP1, EMP1, ETNK1, INSR, LTAP1, MAP4, OTUD7B, RABL3, RHD, RNF138, SRF, ZBTB7A, ZNF697
Column: 13293_2024_588_MOESM3_ESM.xlsx-male_blood-Unnamed_235

Genes (15): ANXA11, ARL10, DPEP3, EPHX1, GON7, HEXIM1, KIF5B, MAZ, MTMR12, NPTN, PCDHGB2, SYT1, TCTN1, THUMPD1, WASHC2C
Column: 13293_2024_588_MOESM3_ESM.xlsx-male_blood-Unnamed_236

Genes (15): ANKRD29, CHMP1A, DDX51, DLL4, DYNLT3, ELAVL1, F10, KPNA4, LRRC69, MCM6, ODR4, OTULIN, TAF5L, TNF, ZNF407
Column: 13293_2024_588_MOESM3_ESM.xlsx-male_blood-Unnamed_237

Genes (15): AFF4, CCT3, CHSY1, DENND10, HNRNPF, LIG3, MAP7D1, MCRIP2, MKI67, MS4A2, NLRP10, PPP1R37, PSG5, TBR1, TNK2
Column: 13293_2024_588_MOESM3_ESM.xlsx-male_blood-Unnamed_238

Genes (14): FGF5, FMR1, HACD2, IPO9, LTBP1, MMP14, PEX26, PGM2, PLXDC1, PTCHD3, PTGES3, SLC39A1, TBCEL, TTC3
Column: 13293_2024_588_MOESM3_ESM.xlsx-male_blood-Unnamed_239

Genes (14): ACAT1, CDC50A, CHLSN, CRYBG1, DBNL, EYA4, FGG, MGST2, MTRR, NUDT3, RBM43, SYK, TMEM63C, UBE2L3
Column: 13293_2024_588_MOESM3_ESM.xlsx-male_blood-Unnamed_240

Genes (15): ADARB1, C11orf68, CCN2, CYB561D1, ERCC6L2, F8A2, FHL1, G3BP1, MMP2, MYO1C, NUP37, RNPS1, SSU72, XRCC1, ZNF83
Column: 13293_2024_588_MOESM3_ESM.xlsx-male_blood-Unnamed_241

Genes (15): ADCY9, ALPG, BTG3, CERS2, ELF2, F8A3, FKBP1A, GXYLT2, HOXD1, IFFO2, MYO5A, NUCLEOLIN, SF1, ZC3H15, ZNF502
Column: 13293_2024_588_MOESM3_ESM.xlsx-male_blood-Unnamed_242

Genes (14): ATXN1L, BIRC5, FLNC, GALNT14, GMCL1, GTF2H2C, HDAC8, HOGA1, NDUFB2, NEDD4, PRXL2C, SOX12, TNPO2, ZNF711
Column: 13293_2024_588_MOESM3_ESM.xlsx-male_blood-Unnamed_243

Genes (15): ARSL, ASH1L, ATG13, BCLAF3, C1QBP, CCDC30, DCAF8, FN1, KIF3A, KIF9, NEFM, NFIB, NFKBIE, PRRC2A, SH3BP5L
Column: 13293_2024_588_MOESM3_ESM.xlsx-male_blood-Unnamed_244

Genes (15): ACAN, APH1A, CASP2, CDC42SE1, CDKN1B, DDX39B, GABBR1, H2BC7, MCTS1, MRPL49, NFYC, PAFAH1B2, RTL8C, SLC6A8, TPX2
Column: 13293_2024_588_MOESM3_ESM.xlsx-male_blood-Unnamed_245

Genes (15): ASB16, CFL1, CNOT4, DPYSL5, EIF5A, ERCC1, GABPB1, IP6K2, JDP2, PRRG4, RAPGEF5, SERPINE2, SLC39A7, STMP1, TUG1
Column: 13293_2024_588_MOESM3_ESM.xlsx-male_blood-Unnamed_246

Genes (15): CFAP97D1, CHD4, DOK3, EMID1, FEM1C, FKBP6, GATA2, H2AC12, ISYNA1, KMT2D, NPTX1, PLEC, SLC4A4, TDG, ZMYND8
Column: 13293_2024_588_MOESM3_ESM.xlsx-male_blood-Unnamed_247

Genes (14): CCDC47, CSNK1A1, DDR2, FXYD3, GATA3, IKZF3, KCNQ5, MAP3K8, NOTCH1, NRIP1, PANK1, PLOD2, SRRT, TPMT
Column: 13293_2024_588_MOESM3_ESM.xlsx-male_blood-Unnamed_248

Genes (15): BAZ2A, CCNL1, CDK16, CSNK1D, G6PD, GDF9, KIF6, MARCHF6, P4HA1, PLS3, SFPQ, SLC25A39, TTR, USP9X, ZMYND15
Column: 13293_2024_588_MOESM3_ESM.xlsx-male_blood-Unnamed_249

Genes (15): CAMTA2, CTBP1, DYNLRB1, GEM, HFE, KDM3B, MAP2K7, MAPK14, PAFAH1B2, PHTF2, PLXNA1, R3HCC1, RAB21, RIPOR2, STX16
Column: 13293_2024_588_MOESM3_ESM.xlsx-male_blood-Unnamed_250

Genes (14): BANP, BECN1, CLN6, CTNNA1, DNAJC1, ERBB3, FGF13, GFPT1, GRM6, KHDC4, PER1, PON2, SULT4A1, THOC2
Column: 13293_2024_588_MOESM3_ESM.xlsx-male_blood-Unnamed_251

Genes (15): ARMH3, CDR2L, CLK4, CYLD, ELOVL1, EXD2, GJA8, MGRN1, NEGR1, NF2, NQO2, PLS3, POU2F1, SRSF9, YIPF6
Column: 13293_2024_588_MOESM3_ESM.xlsx-male_blood-Unnamed_252

Genes (15): ALKBH1, DTYMK, FAM53B, GJB1, GTPBP8, METTL27, NEIL3, NUFIP2, OGT, PDE4C, PML, PPP3CB, PRKCA, THBS1, VAPB
Column: 13293_2024_588_MOESM3_ESM.xlsx-male_blood-Unnamed_253

Genes (15): EEF2, GLS, HIF1AN, MIB1, NAIF1, POLR2E, PRXL2C, PSMD5, PTBP1, RPL37, SLC7A6, SPHKAP, SQSTM1, TMEM63A, ZNF664
Column: 13293_2024_588_MOESM3_ESM.xlsx-male_blood-Unnamed_254

Genes (15): ANO7, ARF4, C2CD2L, CDC50A, EFNA1, FBXO15, GJB7, MED28, POU4F1, PRP4K, PTPN14, RETREG3, SFN, TAOK1, TNFRSF8
Column: 13293_2024_588_MOESM3_ESM.xlsx-male_blood-Unnamed_255

Genes (15): AGPAT4, CKB, EIF4A1, FAM174B, FAM81A, GPC1, HERPUD1, KLK2, PAPSS1, PPP2R1A, RHEB, SLC13A5, SV2A, TMEM181, TRAPPC2B
Column: 13293_2024_588_MOESM3_ESM.xlsx-male_blood-Unnamed_256

Genes (14): ECHDC1, EIF4G1, GPD2, GRK4, KLHDC10, KMT2C, NETO2, PKMYT1, PLA2G4F, PRKACB, RPH3A, RPL15, STARD7, TCEA2
Column: 13293_2024_588_MOESM3_ESM.xlsx-male_blood-Unnamed_257

Genes (14): AGMO, CCL2, EN2, FASTKD4, FKBP10, GRB14, MT-ND6, PHKB, PRKAR2A, SCG5, SERP1, TFAM, TRAK2, ZNF512B
Column: 13293_2024_588_MOESM3_ESM.xlsx-male_blood-Unnamed_258

Genes (14): ATG3, ATIC, FUS, GRAMD1A, GSPT1, HSP90B1, LRSAM1, MAPK1, MAPKAPK2, NME2, SRSF1, TAGLN2, ZC3H13, ZNF814
Column: 13293_2024_588_MOESM3_ESM.xlsx-male_blood-Unnamed_259

Genes (14): CDK12, CNOT6, DMWD, GABBR1, HAS2, MEAF6, NBPF11, PALM3, PERP, PSMD2, QTMAN, SKI, TAOK2, TNRC6C
Column: 13293_2024_588_MOESM3_ESM.xlsx-male_blood-Unnamed_260

Genes (14): ANKRD30B, ARCN1, GOLGA4, HAS3, HOMER2, NCKAP5L, NUP205, PTMS, SEC24C, SELENOW, SLC1A5, SLC23A2, UBE2Z, ZSCAN2
Column: 13293_2024_588_MOESM3_ESM.xlsx-male_blood-Unnamed_261

Genes (14): C2orf15, CASP7, CEP97, COBL, GSPT1, HIVEP1, LRRC10B, NWD1, PTPN7, SCAF1, SLC2A3, SLC30A9, TRIM2, VGLL4
Column: 13293_2024_588_MOESM3_ESM.xlsx-male_blood-Unnamed_262

Genes (14): ARHGAP29, BLTP2, BTBD18, CBX7, CCT4, DYNC2H1, GPAT4, HDGF, HLA-DMA, PSD3, PVR, SMARCE1, TRIM72, ZFAND3
Column: 13293_2024_588_MOESM3_ESM.xlsx-male_blood-Unnamed_263

Genes (14): DNAH14, DUS1L, FBXO47, HNRNPA1, HOXC10, IGFBP3, LINS1, LMNB1, NPDC1, PHACTR2, RAB5B, SHCBP1, SLC2A1, SRD5A1
Column: 13293_2024_588_MOESM3_ESM.xlsx-male_blood-Unnamed_264

Genes (14): ATAD5, ELOB, G3BP1, GIGYF1, HNRNPA2B1, HPN, HSPA8, KDM8, MAN1A1, MTCL3, RBM3, RNF167, TAF6, TOX4
Column: 13293_2024_588_MOESM3_ESM.xlsx-male_blood-Unnamed_265

Genes (14): AGFG2, ALG3, ATP5MC2, FAHD1, HNRNPH1, NOTCH2, NUCKS1, RNF2, SH2B1, SIPA1L1, STOM, UBE2G1, WDR31, ZIC2
Column: 13293_2024_588_MOESM3_ESM.xlsx-male_blood-Unnamed_266

Genes (14): ANGPT1, APH1B, ATP5MF, BCL2L11, CEP250, FAM227A, HNRNPU, HRH1, LPIN3, LRRTM2, NFIB, PSME3, RPL28, UBE2H
Column: 13293_2024_588_MOESM3_ESM.xlsx-male_blood-Unnamed_267

Genes (14): CCNE1, CLIP1, DNAL1, EIF4H, GRHPR, HOXA9, HSD11B1, MARCKSL1, NIBAN2, SLITRK5, STX6, TLR10, ZEB1, ZMYND12
Column: 13293_2024_588_MOESM3_ESM.xlsx-male_blood-Unnamed_268

Genes (14): ANKRD34C, CSDE1, HOXB3, IGSF3, LONP2, MARVELD3, PANK3, PRRC2B, SLC1A5, SOX5, ST8SIA3, TLCD5, ZEB2, ZNF267
Column: 13293_2024_588_MOESM3_ESM.xlsx-male_blood-Unnamed_269

Genes (14): ALDH5A1, CD2BP2, CPLANE2, DESI2, FAR1, HSPA1B, IFNAR1, KCTD17, NCOA2, P2RY10, SLC20A1, TMEM253, TRPS1, ZBTB16
Column: 13293_2024_588_MOESM3_ESM.xlsx-male_blood-Unnamed_270

Genes (14): CNOT1, CPSF7, IGFBP4, INSR, KAT6A, PLXDC2, PTK2, PWWP3A, REG4, SEMA3C, SMAGP, SOAT1, ZFP36, ZNF232
Column: 13293_2024_588_MOESM3_ESM.xlsx-male_blood-Unnamed_271

Genes (13): ALDH1L2, CAPRIN1, CCND1, IL1RAP, IREB2, KCNQ5, KLHDC10, NAA50, SHOC2, SON, TMEM87B, TRIAP1, YME1L1
Column: 13293_2024_588_MOESM3_ESM.xlsx-male_blood-Unnamed_272

Genes (13): CIC, FXR1, GGPS1, IL7R, JAG2, PPP1R15B, RASA1, SEC24A, SETD7, SPTBN1, TJP1, WAC, ZNF138
Column: 13293_2024_588_MOESM3_ESM.xlsx-male_blood-Unnamed_273

Genes (14): ABCG2, ACBD7, AKT1S1, CLOCK, COL27A1, DESI2, FCHO1, IL13RA2, KIF5B, MAN1A2, NRIP1, STAU1, STMN1, WDR5
Column: 13293_2024_588_MOESM3_ESM.xlsx-male_blood-Unnamed_274

Genes (14): CRCP, CUL3, DTL, FGF20, GTSE1, ILF2, KPNA2, MAML2, MED22, NCOA3, TMED10, TSR2, ZC3H7B, ZNF610
Column: 13293_2024_588_MOESM3_ESM.xlsx-male_blood-Unnamed_275

Genes (14): AKIRIN2, BTG2, CBX2, FERMT2, ING2, LARP4, MAFG, OTUB1, PLXNB3, RANBP3, TCOF1, THBS1, UEVLD, ZNF700
Column: 13293_2024_588_MOESM3_ESM.xlsx-male_blood-Unnamed_276

Genes (14): BMPR2, ELK3, INHBB, LMNB2, MAT2A, NRAS, NXPE3, RAB31, SDHAF1, SYTL5, TMBIM6, TNFRSF10A, WDR55, ZNF70
Column: 13293_2024_588_MOESM3_ESM.xlsx-male_blood-Unnamed_277

Genes (14): ARHGAP19, CTDSP1, GTPBP10, IL6R, INSIG1, LDLR, MAZ, NUP133, RAB2B, SLC16A3, SLC35D2, TIMP2, TJAP1, VWA1
Column: 13293_2024_588_MOESM3_ESM.xlsx-male_blood-Unnamed_278

Genes (14): FOXJ2, IL33R, INSR, KLHL20, MCM7, OSBPL9, SLC25A45, SP4, TANGO6, TLCD2, TPM3, TRIOBP, TSPAN15, ZC3H12C
Column: 13293_2024_588_MOESM3_ESM.xlsx-male_blood-Unnamed_279

Genes (14): ACVR1B, DDX21, ITFG2, ITGA6, KMT2A, LRIG3, MIDN, MR1, NDUFS2, RER1, UBB, UHMK1, ZNF682, ZNF768
Column: 13293_2024_588_MOESM3_ESM.xlsx-male_blood-Unnamed_280

Paper: PMC10832236 (part 5 of 9)
